Gene lists read by software from the paper's tables and supplementary files (Rummagene). Names were converted to human gene symbols, whatever the organism studied; row order is not kept.

Genes (16): CNOT6, CNOT7, LMO3, ACTB, CNOT6L, CNOT3, SEMA3E, CDKN1A, CNOT8, CDKN1B, IGFBP5, GAPDH, CNOT1, CLEC3A, CDH18, MAPK10
Column: E10-11-0898_mc-E10-11-0898-s02.xlsx-t7_RT-qPCR_primers-7_Oligonucleotide_sequences_used_for_RT-qPCR
Caption: [Supplemental Materials]

Paper: PMC3057700
